Source: Rummagene, which extracts columns of genes from supplementary tables. Genes are given as human symbols even where the study used another organism, and not in the table's order.

Genes (12): ABCA12, BEND2, FFAR4, GATA4, MYH2, NCR2, NRGN, NWD2, RELB, SLC6A5, TMEM179, TNFAIP3
Column: ADHM-13-0-s002.pdf-1-Unnamed_0

Genes (28): AMY2B, AP1G2, C6, CCDC78, CCDC88B, COL20A1, COL7A1, DERL3, FTCD, GOLGA8A, GOLGA8B, GSDMB, HSF4, JAK3, LENG8, LMNTD2, MAMDC4, MUC1, NRBP2, PABPC1L, PDIA2, SLC9A3, STRC, TMPRSS6, UBA7, UNC13D, WDR97, WSB1
Column: ADHM-13-0-s002.pdf-2-geneID

Genes (37): AOC3, ASIC3, CATSPERG, CCDC154, CCDC159, CCDC183, COL11A2, CSAD, ECM1, EXD3, HDAC10, HNRNPU, ITIH4, KAT2A, KCNAB3, KCND1, MAN2C1, MAPK12, MAPK13, MST1, NEIL1, NSUN6, OSBPL7, PAGR1, PAQR6, PIGL, PNPLA7, PPP1R3E, PRRT2, PTCH2, RSKR, SERHL2, TMC4, TMEM154, UNC5CL, YJEFN3, ZNF83
Column: ADHM-13-0-s002.pdf-3-AGER

Genes (55): ADRA1B, ADRA2A, ARHGAP36, BHLHA15, CD300E, CXCL8, DBH, DRD5, EGR2, EGR4, ENTREP1, FFAR4, FGF3, FOLR3, GAL, GPR50, GRP, IL31RA, KRT75, KRT80, MC5R, MMP1, MS4A3, MYH2, NEURL3, NGB, NKX2-2, NKX6-2, NPFFR2, OR2W3, OSR2, PHOX2A, PRLHR, PRRG2, PTHLH, RAMP1, RELB, SLC18A3, SLC6A2, STYK1, SUSD5, SYK, SYNDIG1L, SYTL5, TG, TH, TIMP4, TMEM156, TMEM179, TMIE, TNFRSF9, TRIM58, TTC39A, UTS2, VGF
Column: ADHM-13-0-s002.pdf-4-Unnamed_0

Genes (59): APOL6, ATP10A, BCAN, BPIFC, CCDC198, CD28, CD300LB, CFAP107, CHRM4, CLEC2L, COL8A1, DMBT1, DRGX, EGR1, EGR3, FAM131C, GABRA5, GALR1, GATA4, GOLT1A, GPNMB, IGFBP3, KCNK12, KCNK13, KCNS2, KL, LGI3, MAFA, ME1, MMP19, MMP8, MSC, MYLK4, NIPAL2, NR0B1, OOSP1, P3H2, P4HA3, PHF24, PLPP2, PTGER2, PTGER4, PTPRN, RAMP3, RBP4, REM1, SACK1G, SERPINA3, SERPINE1, SIX2, SLC5A10, SOSTDC1, SRPX2, SYT17, TMEM119, TPBGL, TRIM47, UBD, UGT3A2
Column: ADHM-13-0-s002.pdf-5-HTR6

Genes (55): ADAP1, APOF, AQP5, BOK, C1QL2, CARTPT, CAVIN1, CD300C, CITED1, CNN1, DYSF, FAM163B, GABRG3, GALNT17, GALR2, GPR68, GPR83, GRM7, GSC2, HAS1, HKDC1, HMOX1, HOXD9, HRH1, ITGA11, ITPKA, KCNA1, KCNE4, KCNK3, KCNS1, KLHDC7B, LKAAEAR1, LRRC2, MAGEB17, MALL, MARCHF11, MCOLN3, NPBWR1, NPSR1, NWD2, OPRD1, OTOP2, PAX1, PLPP4, PTPRH, RASAL3, RUBCNL, SHISAL2A, SLC10A4, SLC6A17, SLC7A4, SV2C, TMEM132E, TMEM151A, TNFRSF12A
Column: ADHM-13-0-s002.pdf-6-CYB561

Genes (51): ACOT4, ADGRF4, ADRA1D, ASCL2, BDNF, C6orf141, CCKBR, CCL18, CCL2, CHRDL2, CRLF2, DRD2, EGFL6, ERICH5, ETS1, FADS6, FCMR, FNDC10, FOXE1, FOXL2, GCH1, GPR137, GSG1L, GZMB, HAP1, IL15RA, IL32, IL36R, IRX6, KRT15, KRT86, OPRL1, OSGIN1, PALM3, PCYT2, PLCG2, QPCT, RAB3IL1, RTL1, SFRP5, SLC1A4, SLC24A3, SLC2A6, SLC4A3, SLC6A11, SPATS1, SPTB, TBX21, TMEM229B, TRPM8, VWA5B1
Column: ADHM-13-0-s002.pdf-7-HTR7

Genes (52): ACTG2, ASIC2, BEGAIN, BFSP1, CACNA1S, CCL20, CRP, DCLK3, EPHX1, GALR3, GJC2, H3C4, HOXC13, HS3ST2, HS6ST3, HSPB7, HTR5A, KCNK4, KLK13, MAOA, MYH7, MYRIP, NANS, NGEF, NPW, NQO1, NRGN, NTSR2, NXPH3, OOSP2, P2RY2, PAK6, PDE2A, PLD5, RAET1G, RTP1, S100B, SCG2, SHISA4, SHROOM1, SKAP1, SPHK1, SPR, SPRED3, SRXN1, STK32B, SUPT20HL1, TLL2, TMEM217, TRIB3, TRIM29, ZNF771
Column: ADHM-13-0-s002.pdf-8-TACR1

Genes (53): AANAT, AK5, ALDH1A2, ARHGAP22, BATF3, CABP1, CHRNA6, COLEC10, CSRNP1, CYBB, DHRS13, DUSP26, ETNK2, FBXO41, FIBCD1, GABRE, GBA1, HCRTR1, HEPACAM, HTR1E, ISLR2, KBTBD12, KCNA5, KCNC2, KIAA0319, KIRREL3, KLF2, LY6H, MGLL, MTNR1B, NPY, NUPR1, OR2L13, PEMT, PHLDA2, PLEKHF1, PNMA5, RCAN1, RIMBP3, RSPO4, S100A2, SLC5A1, SLC7A5, SPOCD1, SSTR4, SYNPO, TAL1, THEM5, TMPRSS3, TNFAIP3, TRPV2, VAX2, VEGFB
Column: ADHM-13-0-s002.pdf-9-PRR29-AS1

Genes (60): ABCG5, ABLIM2, ADAMTSL2, ADM2, AKR1B10, ATP1A3, BTBD6, CALY, CCDC149, CCL5, CHAC1, CMKLR2, COL5A3, CTSD, CTXND1, DUSP5, FOXD4L1, GJA10, GPR45, HM13, IL7R, INHBA, KCNK15, LYPD6B, MANEAL, MAPK8IP1, MCHR1, MIP, MMP7, MPPED1, NFAM1, NHERF2, NPPB, NUDT14, OASL, OTOP3, PRKAR1B, PRR18, PRR19, PSEN2, RASL10B, RFX8, RHBDD2, RIN3, RPEL1, SCN2B, SEM1, SLC6A9, SMKR1, SPRR2G, SQSTM1, SYN1, TDRD10, TMEM54, TSSK1B, TXNRD2, UAP1L1, UBASH3A, ZNF358, ZNF860
Column: ADHM-13-0-s002.pdf-10-DGAT2

Genes (56): ADGRA1, ASTN2, ATP2B3, ATP6V0C, BAALC, BEND6, C1orf216, C9orf50, CABLES1, CDK5R2, CHRNB2, CYGB, CYP4A11, DACT2, DBNDD1, DOC2B, DRD1, ELOVL7, GAMT, GPX3, HRAS, HRH2, ISM2, KRT18, LAMP3, LRFN2, LRRTM1, LY6E, MLC1, MS4A2, NENF, NPB, PALM2AKAP2, PCSK1, PEBP4, PITPNM1, PLA2G4C, PNMA6A, PNPLA1, PTDSS1, RASGEF1C, REEP2, SDSL, SLC35F4, SLC37A1, SLC6A12, SPRN, STK32C, SYT5, SYT9, TCTA, TEX261, TEX38, TMEM255B, TNFRSF11A, ZNF469
Column: ADHM-13-0-s002.pdf-11-ATP6V0B

Genes (59): ABCA3, ABHD14A, ACOT7, ADORA1, ALK, AMER3, ATP6V0A1, ATP6V0D1, ATP8A2, CAMK2N2, CDH22, CDHR1, COL8A2, CPA4, CPNE7, CUEDC1, CYP46A1, DMRT2, DYNC1I1, EMP1, FAM174C, FIBP, GABRQ, GALNT9, H4C8, HOXD11, HPCAL4, HTR2A, IRAK1, IRAK2, KCNIP1, KIF17, KRT37, LIMS2, MAL2, NCS1, NXPH4, PPARG, RASGEF1A, RET, RGS6, SEC11C, SLC36A1, SLC45A1, SNCB, SPATA2L, STS, SURF2, TEC, THEM6, TICAM1, TMEFF2, TMEM198, TMEM266, TPGS1, UBTD1, USH1G, VSIG2, ZDHHC14
Column: ADHM-13-0-s002.pdf-12-BAD

Genes (16): ABLIM3, ACHE, CCDC86, FBLL1, FOXD4, H2BC12, HCN2, IRF4, NOXO1, PARD6A, QRFP, RPS10, SLC22A3, SLC66A1, SYP, TMEM120A
Column: ADHM-13-0-s002.pdf-13-DHCR7

Genes (27): AIF1, APOBEC3H, ATP1A4, BIRC7, BST2, CCDC152, CDC20B, CENPE, COL4A6, FYB2, GARIN5B, KDM4E, LCNL1, LPAR6, MAPK15, MBD3L2, MROH5, MUC19, NPEPL1, PRAME, RGL3, STPG3, TBC1D26, TMPRSS15, TRIM43, TRIM43B, TRIM49B
Column: ADHM-13-0-s002.pdf-14-geneID

Genes (42): AASS, ACSS3, AGBL2, ALPG, AMY2B, ANKRD18A, ANPEP, ASPM, ATP6V0D2, C1QTNF9B, CENPF, CFTR, GALNT5, GIPR, GMNC, GOLGA6L2, GOLGA8A, HESX1, HNRNPU, INSRR, KLK4, LEUTX, LHX9, LIN28A, LRRC74B, MAN2C1, MECOM, MPZL2, MT1G, NECTIN4, NOXA1, OR10AD1, POTEF, RAD51AP2, SCNN1A, SPATA21, TAC3, TBC1D28, TIE1, TRIM49, WSB1, ZNF83
Column: ADHM-13-0-s002.pdf-15-CLEC4F

Genes (37): ADAT2, ANKRD33, C1QTNF12, CACNA1F, CD300LG, CEP290, CHRNE, CIMIP2A, COL7A1, CSAD, CYP3A4, FAM111B, FMOD, GOLGA6A, HAVCR1, HBA2, IFITM5, KIF14, KLHL6, LCN12, LMNTD2, LST1, MIS18BP1, PDK4, PLA2G4D, PRODH2, PRSS37, SAP25, SERPIND1, SLFN13, SPTLC3, TRAF3IP3, TRH, TRIM49C, UACA, UCP1, ZGRF1
Column: ADHM-13-0-s002.pdf-16-COL4A5

Genes (40): ACKR5, ADAM33, AMY2A, BCL6B, CCDC200, CCDC39, CEP152, CHMP4C, CMTM5, CYP2F1, CYP3A43, DQX1, ERVH48-1, GNRH1, GOLGA8B, HDC, HSF4, KIF18A, LRRC70, LXN, MBD3L3, MMRN1, MUC1, MYO15B, NLRP12, NUF2, PGGHG, PIF1, PLAG1, RUMY3, SCART1, TNFRSF13C, TRIM6, TTC14, USP43, VWA2, WDR87, ZNF117, ZNF441, ZSCAN4
Column: ADHM-13-0-s002.pdf-17-ADAMTS20

Genes (36): AP1G2, ARL5C, ATAD5, BTBD8, C16orf89, CCDC14, CCDC144A, CFAP95, CHAD, CLDN18, COL13A1, CORO6, DAPL1, DDX4, DDX60, DYNLT4, EQTN, GOLGA6B, GOLGA6C, HRC, IFITM1, INO80B, MAP3K19, MYCBPAP, PABPC4L, PMEL, SLC39A5, SLC5A12, SLURP1, STRC, TMA16, TRIM59, TSPO2, UBA7, UNC13D, ZFC3H1
Column: ADHM-13-0-s002.pdf-18-PHP3-ACAD1

Genes (39): ABI3BP, AMT, BRDT, BTNL2, C11orf21, C18orf54, CNPY1, CYP2D7, DDX43, DEPDC1, DNAH12, FOXS1, GALNT3, GOLGA4, HMGB2, IRS4, ITLN2, KIF15, LYPD2, MSLN, MYO1A, NRBP2, PDE6C, PNISR, PRTG, PSTPIP1, RDM1, SALL4, SEC31B, SELENOV, SIGLEC10, SLC9C1, SLCO1A2, TFPI, TMEM92, TRIM51, UPB1, ZAN, ZAP70
Column: ADHM-13-0-s002.pdf-19-LOC440896

Genes (37): ANGPTL3, BRCA2, CCDC18, DLGAP5, DMRTA1, DUOXA1, DUS1L, GOLGA6L4, GOLIM4, GPR78, HEMK1, HMMR, HSPB2, KASH5, KNL1, LTB, MPHOSPH10, MST1, MTBP, NAALAD2, NTF4, P2RY4, PAX5, PHLDB2, POLQ, POMC, PPP1R14A, RBM43, RUMY4, SLC17A9, ST18, TMEM273, TOP2A, TTK, VWA3A, ZMAT1, ZNF648
Column: ADHM-13-0-s002.pdf-20-BTAF1

Genes (37): ADAMTS6, AGER, ALOX15, ATG16L2, BCHE, CD37, CFAP74, CKAP2L, CLDN10, CPSF4L, DNAH2, ECT2, ERN2, FSIP2, INTU, KCNN4, KIF20B, LTBR, LUC7L3, N4BP2L1, NOSTRIN, OR52N4, PCP2, PLCZ1, POU2F2, PRAMEF2, RBM47, ROBO4, RSPO1, SDCBP2, SLC28A2, SMC4, SPAG8, SPN, TRIM22, TTLL6, YY2
Column: ADHM-13-0-s002.pdf-21-KPNA7

Genes (40): ANG, ARR3, CAPN11, CAPN12, CFAP70, CGB7, CHKB, CNGA4, CNTRL, DNAH11, DSG2, GALNT12, HMGA2, HMGN5, HPN, HRH4, ITGA2B, LENG8, LRRC19, MPIG6B, MTR, MYL7, NKTR, NRG4, ODAD1, PLBD1, PLEKHH2, PRAMEF14, RANBP3L, ROBO3, SLC35A3, TMC4, TPR, UGT8, UNC5CL, USP45, WDR11, XIRP2, XRCC2, ZBBX
Column: ADHM-13-0-s002.pdf-22-CENPC

Genes (47): ACTN3, AIRE, ANLN, C1QTNF8, CA4, CAPS2, CCDC150, CDK1, COL2A1, COQ3, CPT1B, CPZ, DPY19L4, DSC2, DUOX2, FANCM, FREM1, GSDMD, GTF3C3, IL11RA, INPP5D, IQCF1, KCTD4, KIF18B, KIF23, KLK2, KRTAP19-1, LIPH, LTK, MBNL3, NDST4, PCK1, PDE6B, PDIA2, PRAMEF1, RAD51AP1, SBK3, SLC26A5, SNAI1, SPINK13, STK26, TNFSF10, TPBG, UPK3A, YPEL4, ZNF518A, ZNF730
Column: ADHM-13-0-s002.pdf-23-UPK3B

Genes (37): ARHGAP11A, CCDC17, CCDC88B, CD207, CEP44, COL11A2, EN2, ETAA1, GDF7, GPHA2, GPR20, GPR32, GRIA2, IFI44, IMPG1, IQANK1, KRTCAP3, LRTM3, NTN5, NUSAP1, OLIG3, PIGL, PLD4, PNPLA7, PRAM1, PTPN7, RHBDL1, RNPC3, RSRP1, RUFY4, SGK2, SLC49A3, SPATA1, TBC1D32, UTRN, WDR64, ZNF90
Column: ADHM-13-0-s002.pdf-24-C1orf167

Genes (37): ACKR4, ACSL5, ADIRF, AVPR2, C19orf67, C1QTNF9, CD164L2, CEP162, CFAP58, COL11A1, COL28A1, CRYBG3, DPEP1, EFCAB13, F11, FBXO24, GOLGA6L7, HFM1, HHIPL2, HPR, JAK3, KIF11, KLHL14, KRT12, MEGF6, MYO3A, NKG7, NSUN6, PCDHGA12, PRAP1, RBP3, RHBG, SGO2, SPMIP8, TMEM106A, TMEM191B, ZNF732
Column: ADHM-13-0-s002.pdf-25-LOC388849

Genes (37): ACSM4, ADCY4, AGBL3, ANP32E, ARG1, ARHGAP11B, C20orf144, C5orf34, CD4, CEP55, CRABP2, EID3, EREG, EXPH5, FBLN2, FCN3, GK5, GRIN3B, LRIG3, LRRTM2, LY6G6C, MAPK13, MLPH, MNMIP1, MPZ, MUSTN1, MXD3, POF1B, POU6F2, PREX2, PTPN13, RUMY2, TMEM213, VWA8, WNT5A, ZIC5, ZNF107
Column: ADHM-13-0-s002.pdf-26-UFL1

Genes (36): ADH6, AWAT1, BORA, CABP4, CCDC78, CDHR5, CENPK, CMA1, COL20A1, CREB3L3, CYYR1, DCST1, DCST2, DIAPH3, DNHD1, DPRX, FUT6, GPR63, IFT56, MFNG, MKI67, MTMR11, NEB, NLRP6, RFPL4B, RLN2, RPGR, SAR1B, SLC34A2, TCIRG1, TDRP, TMEM191C, TRIM45, TROAP, UVSSA, ZNF600
Column: ADHM-13-0-s002.pdf-27-HIF3A

Genes (42): ACADL, ACRBP, ADGRE2, ARGLU1, C11orf65, C17orf75, C20orf203, CALML6, CDC25C, CFAP96, COL9A2, DLEC1, FAM111A, FBXO43, FMN1, GOLGA6L9, HES7, L3MBTL1, LRP2BP, LRRCC1, MACC1, MAMDC4, MUC4, NDC80, NEIL1, P2RX2, PAPLN, PBK, PDCD4, PEX3, PLA2G4B, PLCH1, PUS10, REST, SLC6A16, SRPK3, STX19, TARBP1, TMPRSS6, TNFSF13B, WDR72, ZNF334
Column: ADHM-13-0-s002.pdf-28-LOC653160

Genes (40): AKAP9, CCDC171, CCND2, CD2AP, CDCA2, CRACR2B, DPPA5, DYNLT2, FAM227B, FANCB, FBXW12, IKZF1, KIF12, LIPI, LPAR4, LY75, MUC5B, NCKAP1L, NEK7, NODAL, PCDHGA5, PHACTR2, PIWIL2, PLK4, RBBP6, SASS6, SEC14L4, SLC13A4, SMIM5, STARD9, STON1, TAS2R43, TDRD6, TMEM123, TTC32, VN1R1, ZMYND15, ZNF100, ZNF138, ZNF680
Column: ADHM-13-0-s002.pdf-29-ERVW-1

Genes (44): ABCA1, ANKRD36, ATP2A1, BUB1, BUB1B, CATSPERG, CCNA2, CES4A, CHD1, COL9A1, CXCR6, HJURP, IQGAP3, IQUB, ITGB1BP2, KEL, KIF20A, KLK1, KNTC1, LCA5, LENEP, LIN28B, MRPL16, MTFR2, MVP, OFD1, OVOL1, PRR15L, RUMY1, SCML1, SDHAF3, SPESP1, TENM1, TIGD4, TMEM278, TNFRSF10C, TUT4, WDR36, ZNF121, ZNF217, ZNF483, ZNF662, ZNF80, ZSWIM2
Column: ADHM-13-0-s002.pdf-30-OC10192968

Genes (36): BDH2, CARD14, CDCA7L, CENPQ, CNFN, COL27A1, DEPDC1B, EDNRB, EFEMP1, FANCD2, GJA1, GOLGA6L10, GOLGA8T, GSDMB, JMJD1C, KCNAB3, LAMA1, LEP, MNS1, MOG, MTX3, NPNT, PAXBP1, PNN, RBBP8NL, RBM41, RESF1, RFPL3, RGS5, RHOH, SLC16A8, STAB1, TET1, TNFRSF10A, ZBTB18, ZNF382
Column: ADHM-13-0-s002.pdf-31-RNY5

Genes (40): ADAMTS4, ARAP3, BRCA1, BTN3A3, C1RL, C21orf58, CCDC159, CCL17, CCNB2, CECR2, CEP135, CEP290, CHST9, CSNK1A1L, EFEMP2, EFS, EXD1, FRA10AC1, GREM2, H2AC17, IL7, ITGB3BP, ITGB7, MPHOSPH9, MYBL1, NEK2, NUP210L, NUP62CL, PAQR6, PERM1, RDH16, RNASE4, RTKN2, SLC10A1, SLC15A1, SLC4A1, TSPEAR, TYW5, ZNF141, ZNF846
Column: ADHM-13-0-s002.pdf-32-MAP4K1

Genes (40): ADAM7, ADAMTS3, ANGPTL5, ARID3A, BTG3, C22orf15, CALR3, CIP2A, CREBRF, CYP3A5, DIAPH2, EME1, ERV3-1, FTCD, IMPA2, KCND1, KHDC1L, LAG3, LCN15, MAGEE2, MED23, NEIL3, NKAP, PDC, PHF3, PROCA1, RBM28, SGO1, SLC22A11, SNX20, SPEM1, SPICE1, SYTL1, TAPBPL, TCERG1, TGDS, TNFRSF4, TRIM64B, WDR31, ZNF493
Column: ADHM-13-0-s002.pdf-33-ATAD2

Genes (44): BRIP1, BTBD19, CAPN13, CASP8AP2, CD163L1, CEP83, CFAP44, CFAP69, CHRDL1, CHRNA2, CYP2A7, DTWD1, EBF1, F11R, FUT3, GCC2, GOLGB1, GRAMD1C, IDUA, INHBC, KLHL24, LRRIQ3, MKRN3, MOGAT1, MYO15A, NHLH2, P2RY12, PAGR1, PCMTD1, PLAGL1, PVRIG, RFTN2, ROCK1, SAT1, SENP7, SIGLEC1, SPANXB1, SYCP2L, TBC1D8B, TBX6, TMEM63A, UCN2, VCAN, WDHD1
Column: ADHM-13-0-s002.pdf-34-MIRLET7F1

Genes (34): ANKRD33B, ARHGEF39, ASIC3, CD9, CDC14A, COX6B2, CPAP, CYP39A1, DEPDC7, DPEP2, EIF2D, GAL3ST4, HMCN1, HSD17B13, ITIH4, NCAPG, NDST3, NOL8, OR5K2, PAPPA, PKD1L2, PKN2, RHBDF2, RTTN, SEPTIN10, SERINC4, STK31, TAS2R19, TCEA3, TMEM69, TXLNB, VWA7, WDR97, ZNF724
Column: ADHM-13-0-s002.pdf-35-KLRAP1

Genes (43): ACSM3, AGK, BBX, BPIFB1, C1S, CAPRIN2, CBR4, CCDC15, CCDC66, CCNB3, CD27, CD46, CFAP43, CHTF18, DNMT3L, FHOD1, FOXN2, GPC6, IFT74, IZUMO4, KCNT2, LRRC69, LY6D, MNAT1, P4HA1, PCLAF, PLS1, PMAIP1, PPWD1, PRICKLE4, PTER, PTTG1, RAD54B, RARG, RNF151, SFTPA2, SINHCAF, SMC2, STK3, SULT2B1, TNFSF9, ZNF431, ZNF92
Column: ADHM-13-0-s002.pdf-36-ZNF37BP

Genes (43): ALS2CL, AOC3, BNIPL, BOD1L1, BRWD3, C1orf54, CATSPER4, CDCP2, CTSW, CUBN, EEF1AKMT3, ESCO1, GATA1, GOLGA8N, GPR84, GTPBP3, H3C11, H3C3, IZUMO1, KLRC4, MAD2L1, MELK, MYEOV, NEUROD4, NPHS1, NR2E3, NUDT12, OPN5, OXR1, PABPN1, PARP14, PCOLCE, PLCD1, PRKD3, RFESD, RRM2B, RSKR, SCAF11, SLC12A3, SLC44A5, SLC4A7, SULT1C4, ZNF726
Column: ADHM-13-0-s002.pdf-37-GALNT7

Genes (39): AGAP9, APOA5, CKS2, CLDND2, COL21A1, COL9A3, GAPDHS, MAGEC3, MCM8, MOB1B, MXRA8, NXF3, OMA1, PABPC1L, PJVK, PROM2, RAPGEF6, RIPK3, SACK1A, SBSPON, SKA1, SKIL, SLC16A4, SLC44A4, SLC52A1, SPACA6, SPAG4, STX16, SYCP2, TAS2R31, TEX14, TMF1, TNFAIP8, TSBP1, TSPAN19, TSSK3, WDR90, ZNF563, ZNF678
Column: ADHM-13-0-s002.pdf-38-SATB1

Genes (39): ARMCX4, CCNL2, CELA2A, CKAP2, COL25A1, CRIP1, DCDC2B, ENOSF1, FBXW10, FCER2, FCHO2, FRRS1, GOLGA8R, GPBAR1, GPX8, GULP1, HAPLN3, HNRNPA1L2, HYPK, IKZF2, KANTR, KIF2C, KLK14, LIPJ, MBNL2, MBOAT1, MGAM2, MUC6, OGT, PAIP2B, POLI, SERHL2, SPAG17, SPC24, TEK, TERB1, TTLL3, ZNF624, ZNF708
Column: ADHM-13-0-s002.pdf-39-ANGPT2

Genes (34): ANKRD31, BAZ1A, BLM, COL19A1, CTSK, FCER1G, GABPA, GNB3, GOLGA8O, GSDMA, IL3RA, ITGA10, ITGA2, KCNK6, KCTD9, LRMDA, MEIS1, NEDD1, NEK5, PADI2, PIK3C2A, PRAMEF8, PTCHD4, REL, RFX3, RIF1, SAXO4, SELENBP1, SMC5, SPAG5, SRSF5, TAS2R5, THRB, UHRF1
Column: ADHM-13-0-s002.pdf-40-BAZ2B

Genes (55): ACAN, ADRA1B, ARHGDIB, BHLHA15, C2CD4A, CARTPT, CES5A, CMKLR1, COL1A1, COL3A1, COL5A3, COL8A1, CPNE6, CXCL8, DYSF, F2RL2, FOLR3, GAL, GATA4, HR, HSPB7, HTR6, ICAM1, IL32, KCNE4, KCNV1, KL, KRT80, MMP1, MMP19, MSC, NPR3, NTSR1, OOSP1, OPRD1, PAX1, PLA2G3, PRRG2, PSMB8, PSMB9, PTH2R, RELB, RGS10, SERPINE1, SH3TC1, SIX1, SLC24A2, SP100, SYNPO, TBX3, TGFBI, TMEM171, TNFAIP6, TNFRSF9, UTS2
Column: ADHM-13-0-s002.pdf-85-Unnamed_0

Genes (57): A2M, ACOT4, ADAMTS14, ADAMTSL3, ARHGAP36, CAVIN1, CCKBR, CEMIP, CORO2A, DAAM2, DHCR24, DLC1, DYNC1I1, EMILIN3, ESRP1, GBGT1, GDA, GPR83, H3C12, HGF, HTR2B, ITGB3, KCNA1, KNCN, LY6E, MGLL, MMP11, OR2W3, OSMR, P3H2, PDE2A, PDYN, PLXND1, PNPLA5, PPARG, PSD4, RCVRN, S100A10, SCN5A, SERPINA3, SFRP1, SLC2A6, SLC47A1, SPHKAP, SPR, SPRY4, SYNDIG1L, TG, TICAM1, TIMP4, TIPE3, TRIM58, TRPC5, TTC39A, USH1G, VGF, WIPF3
Column: ADHM-13-0-s002.pdf-86-EGR2

Genes (58): ARSJ, ATP10A, ATP2A3, C1orf216, CAMKV, CBR3, CCL2, CDHR1, CHI3L1, CHRM4, CHST8, DACT2, ETV4, ETV5, EVC2, FAM131C, FAM163B, GABRA5, GAS7, GPX3, HOXC13, HTATIP2, IGSF21, IL34, KCNJ12, KCNK12, KIF26A, L3MBTL4, LHFPL5, LOXL2, LRRC61, LYPD6B, MARVELD1, ME1, NQO1, OSGIN1, P4HA3, PARVB, PHF24, PHYHIP, PLEKHF1, RIN3, RSAD2, SCUBE1, SEMA3A, SHROOM1, SLC6A17, SPHK1, SPRED3, SRXN1, THBS1, TLE2, TMEM132E, TMEM179, TMEM54, TPBGL, TRIM14, ZNF860
Column: ADHM-13-0-s002.pdf-87-ADRA2C

Genes (62): ADAM11, ADM2, ADRA2A, ANGPTL1, ASTN2, ATP2B3, AVPR1A, B3GNT2, BEGAIN, CARD10, CDK18, CLEC2L, DCHS2, DHCR7, DOK5, EGR4, EPHX1, EXTL1, FABP3, FABP6, FAR2, FHL2, FRMPD1, HCRTR1, HMOX1, HRH2, HS3ST1, IL12RB2, INF2, IPCEF1, KCNE1, LRFN2, LZTS1, MICAL2, MMP28, MPPED2, MYD88, NR4A3, NXPH3, OAF, OPCML, PCYT2, PDLIM4, PLPP2, PRR19, PTPRN, RCAN1, RNF112, SACK1G, SCN2B, SEZ6, SHE, SNX7, SPTB, ST3GAL1, STAC, SVOPL, TEAD4, TFCP2L1, THY1, TMTC1, ULBP2
Column: ADHM-13-0-s002.pdf-88-NFAM1

Genes (57): ACAT2, ADAP1, AHNAK2, ANKRD34A, ANXA11, ATP1A3, ATP8A2, BDNF, CCDC86, CHRNA4, CHRNB2, DMTN, DNAJA4, DUSP5, EGFL7, ENTREP1, FAM149A, FASN, FNDC9, G6PD, GALNT9, GJC2, HYAL3, ICOSLG, IGFBP3, INKA1, INPP5J, INSIG1, IRAK1, KCNA6, KCNQ5, KLF2, LDLR, LKAAEAR1, LRRK1, MVD, NANS, NLRC5, NPM2, OSBPL10, PACSIN3, PALM3, PEX5L, PITPNM2, PIWIL4, PNPLA3, SHISA8, SLC4A3, SLC7A2, SQSTM1, SSTR2, THEM6, TMEM151A, TNFAIP2, TP53I11, UAP1L1, VSIR
Column: ADHM-13-0-s002.pdf-89-SH3RF3

Genes (50): ADCK2, ATP6V0A1, CABLES1, CSRNP1, CYP1A1, DAPK2, DOC2B, EEF1A2, EMID1, F12, FBXO41, FNTB, GAMT, GAREM2, GRIN1, IL10RA, KCNK3, KHDRBS3, KIAA0319, KIRREL3, MAFF, MAP1A, MKX, MYLK4, NUDT14, OLFM2, OPLAH, PC, PEMT, PITPNM1, PLCB2, PLEKHG3, PTDSS1, RASGEF1C, RIMBP3, SHB, SLC45A1, SLC7A5, SLCO4A1, SPRN, SREBF2, STYK1, SUSD5, TAGLN2, TANC2, TGFB1, TKT, TMEM120A, TMEM229B, TUBB4A
Column: ADHM-13-0-s002.pdf-90-SYT16

Genes (5): KDM4E, MUC19, OR51E2, TRIM49, TRIM49B
Column: ADHM-13-0-s002.pdf-91-geneID

Genes (34): ALOX15, ANKRD33, ATP1A4, CCDC200, COL6A5, DNAH12, EDNRB, EN2, ERBB4, ETNPPL, FYB2, GOLGA6A, GOLGA6B, GSX1, LCNL1, LRRC74B, LRTM3, MMRN1, OLIG3, PAX3, PI15, PKHD1L1, PRAMEF12, PRDM13, PRTG, PTF1A, ROBO3, SCART1, SERPINI2, THEMIS, TKTL1, VWA3A, WDR49, ZNF80
Column: ADHM-13-0-s002.pdf-92-PRAME

Genes (36): AMY2B, ANGPTL3, C22orf15, CABP4, CFAP43, CFAP54, CFAP70, CNPY1, CSAD, DNAH8, FOXB1, GDPD2, GLIPR1L1, GOLGA6C, GOLGA8A, GOLGA8B, HESX1, LHX5, NRG4, PAX7, PDK4, PKD1L2, PLEKHH2, RFTN2, SLC26A7, SOX13, SP9, SPAG8, SPARCL1, STPG3, TPBG, TSPAN19, VGLL3, WSB1, ZBBX, ZIC4
Column: ADHM-13-0-s002.pdf-93-NKRD20A12

Genes (44): ABCA1, ACSS3, ADAMTS6, ADGRV1, ANGPT1, C6orf118, CAPS2, CCDC102B, CCDC198, CFAP96, CIMIP6, COL7A1, CYP26B1, DMBX1, GATM, GRM1, HFM1, HOGA1, ILDR2, INPP5D, INTU, IRX5, ITGB8, KEL, KHDC1L, LCN12, LRP2, NAALAD2, NOXA1, NPEPL1, NPHS1, PDE6C, PTCHD4, RPE65, SLC5A12, SLC6A16, SOFU1, STRC, TBC1D26, TFAP2B, THRB, USP43, ZIC5, ZSWIM2
Column: ADHM-13-0-s002.pdf-94-KIRREL2

Genes (42): ABCA8, ADAM28, ANKRD30B, APCDD1, AQP6, C11orf65, CCDC39, CCNB3, CFAP44, CXXC4, CYP39A1, EBF1, ENPP2, FOXP2, GAD2, GBX2, GOLIM4, HNRNPU, INO80B, MAP1LC3B2, MAPK15, MPL, MSTN, MUC1, NEK5, NRBP2, NTRK2, PAQR6, PHEX, PSCA, PTN, RGPD4, RPGR, SAP25, SEC31B, TTC14, UNC5CL, WNT5A, ZIC1, ZIC3, ZNF117, ZNF83
Column: ADHM-13-0-s002.pdf-95-MST1P2

Genes (41): AKNAD1, ARL4A, BDH2, CENPE, CEP290, CFAP100, CFAP91, CNGA4, DNAH7, DNAI1, EBF2, HES5, IFI44L, LRRC9, LY6G6C, MAEL, MAF, MAMDC4, MAN2C1, MORN5, MST1, MUC6, NDNF, NKG7, NLRP14, NPPC, NR2F2, NTN5, PDPN, PLP1, PRAM1, PROX1, RSRP1, SLC49A3, SLITRK2, SPATA9, STK33, TEX9, TRIM45, UACA, UNC13D
Column: ADHM-13-0-s002.pdf-96-MEIS1

Genes (37): AASS, AP1G2, C20orf203, CALCRL, CCDC191, CCDC78, CDK6, CFAP69, CIMIP2A, CLDN10, DCDC1, DNAI3, FBXO24, GNRH1, GOLGB1, HEPACAM2, HSD17B13, IRX1, IRX2, KCNH8, LAG3, LGR4, LRP2BP, MYO15B, PLAG1, RDH16, RFX3, RGN, RORA, SSPN, STRIP2, TEX14, TPR, WLS, ZIC2, ZMAT1, ZNF334
Column: ADHM-13-0-s002.pdf-97-ACRBP

Genes (40): AMT, ANKDD1B, ARHGAP30, BMPR1B, CATSPERG, CCDC154, CCDC159, CCDC18, CCND1, CD37, CEP112, CIMAP3, CRABP1, CRISPLD1, DLL1, FAM181A, FAM227B, FANK1, FIGNL2, GK5, GLYCTK, GOLGA4, GOLGA6L10, GOLGA6L9, GOLGA8N, HHIP, HMGN5, LCA5L, MCC, MYO5C, NPPA, NR2F1, PTCH1, SELENOP, SMOC1, SPATA4, TARBP1, YY2, ZNF483, ZNF518A
Column: ADHM-13-0-s002.pdf-98-TLCD2

Genes (41): AGER, AK7, C1QTNF12, C2orf92, CCDC88B, CD72, CDNF, CEP162, CLEC18B, COL4A3, DCDC1, DCST2, DHRS3, DUSP10, ETAA1, FMO4, GNB3, HSF4, INHBC, KITLG, LRRC70, LRRIQ3, MEGF10, MNS1, MTX3, MYH15, NHLH2, OFD1, PLCH1, QKI, RFX4, RGS5, RIBC1, RIDA, SLITRK2, TDRP, TRIM7, TRPC4, TTPA, ZFC3H1, ZNF730
Column: ADHM-13-0-s002.pdf-99-DLGAP1-AS2

Genes (42): ARR3, ASIC3, ATAD5, ATG16L2, AXIN2, BTBD19, C5AR1, CCDC14, CCDC150, CEP83, CRABP2, CXCR4, DCDC2B, DCST1, DKKL1, DNAH2, DNHD1, DYNLRB2, EEA1, ERBIN, FAM47E, LENG8, MOB1B, MTBP, NPIPB6, PLG, POU3F2, PROCA1, PTPN13, RASSF10, SCARF1, SMAD6, TBC1D32, TNNI3, USP6, WDR97, WFDC3, WNT2B, YES1, ZMYND12, ZNF107, ZNF90
Column: ADHM-13-0-s002.pdf-100-SULT1C4

Genes (41): ACVR2B, AFF1, ANG, ARMH1, ASCL1, CFAP276, CNTRL, COL4A5, CTSV, DNAH6, DNAI7, DNMT3B, DRC7, FSTL5, GPM6B, IQUB, JAG1, KRT10, LFNG, LRRIQ1, LUZP2, MAP3K8, MASP1, MTM1, MTTP, NR3C2, NXT2, PNISR, POLI, POU2F2, RFESD, SAR1B, SMC1B, SPATA6L, STXBP3, TMEM106A, TTC32, USH2A, UVSSA, ZNF493, ZNF69
Column: ADHM-13-0-s002.pdf-101-KLHDC9

Genes (40): ANP32E, BTAF1, CARD14, CBR4, CDO1, CEP44, DIPK2A, EEF1AKMT3, EOGT, EPHA3, FRA10AC1, KRTCAP3, L3MBTL1, LAT, LCA5, LEKR1, MEGF6, MPIG6B, NKTR, NOXRED1, NPHP3, NSUN6, PARD3B, PARD6B, PCDHA7, PIGL, PRICKLE4, RAD9B, RPGRIP1, SERINC4, TIGD4, TMEM123, TOB1, TRHDE, UFL1, VN1R1, WDR93, WEE2, ZNF404, ZNF624
Column: ADHM-13-0-s002.pdf-102-TOX3

Genes (49): ACSL6, ALDH8A1, ARHGAP15, B3GNT5, C17orf75, CDK5RAP3, CENPC, CORO6, CRYBG3, EAF2, FILIP1, HEMK1, HIF3A, IFT81, ITGB7, LUC7L3, MAK, MYH7B, NMU, NPIPB9, NUP62CL, OCLN, PILRA, PNN, PON2, PUS10, RBBP6, RHD, RND3, SCAF11, SDHAF3, SLC35A3, SNX20, SPATA6, ST8SIA4, STK31, SUCLG2, TAS2R19, TRIM22, TRIM5, UGGT2, WNT3, XPNPEP3, YPEL4, ZFYVE16, ZNF121, ZNF460, ZNF780B, ZNF846
Column: ADHM-13-0-s002.pdf-103-ABCG1

Genes (44): ADAM9, ANKRD31, C1orf54, CA14, CFAP418, CFAP65, COL11A2, DSG2, EDA2R, FAM89A, GLIPR1L2, HLTF, IFT56, INSIG2, IQANK1, LRRCC1, MPHOSPH10, MTR, NKAP, NPIPB15, NRXN3, OPN1SW, PABPC1L, PDCD4, PDLIM5, PRDM5, RMDN2, SASS6, SCX, SKIDA1, SLC24A1, SLFN5, SPEF2, SPICE1, SPMIP4, STARD6, TAS2R31, TMF1, TNFRSF25, TSPAN12, UNC80, USP45, ZC3H12C, ZNF138
Column: ADHM-13-0-s002.pdf-104-OC10013331

Genes (46): ABCC2, ACKR3, AMH, ARGLU1, BAZ2B, BTG2, C19orf81, C5, C6orf52, CCDC146, EFHC2, ENOSF1, EVI5, EXPH5, FBXO36, FGF2, GFPT2, GLIPR1, IZUMO4, JRKL, NADK2, NPHP1, P4HA1, PBLD, PDIA2, PLAGL1, RAP2C, REEP3, REST, RHBDL1, RIN2, RNPC3, RRM2B, SENP7, SMC5, SPACA6, SUGCT, TAS2R20, TAS2R5, TET1, TGDS, TTC8, TYW5, WDR90, ZNF217, ZNF680
Column: ADHM-13-0-s002.pdf-105-TMEM47

Genes (29): ACADVL, ARMCX4, BROX, C4orf33, C5orf34, CAPRIN2, CHD1, CHD7, CLEC2D, COG6, DONSON, EPX, ESCO1, FANCM, GCC2, IFT80, JMJD1C, LMLN, ODAD2, PAXBP1, PJVK, PPP1R3B, SKIL, TGM1, TMTC2, TRIM52, ZNF267, ZNF273, ZNF805
Column: ADHM-13-0-s002.pdf-106-INTS2

Genes (22): ADD3, AKR1C3, ARHGDIB, CLEC14A, CLEC2B, CRIP2, DOCK4, DUT, ECSCR, EFEMP1, GNG11, HOPX, IGFBP4, KLHDC8B, KRT18, MT1X, MT2A, NQO1, S100A6, STC1, TANC2, TM4SF1
Column: ADHM-13-0-s002.pdf-148-Unnamed_0

Genes (25): ADAMTS6, ANKRD1, AUTS2, CDH2, CNTNAP2, COL1A1, COL4A1, COL6A1, COL6A2, COL6A3, CRIM1, DDIT3, HMGCS1, HSPA5, IGFBP2, IGFBP5, ITM2C, NTM, PAPPA, PRKG1, PTX3, RPS4Y1, SNAPC1, TENM3, TUBB2B
Column: ADHM-13-0-s002.pdf-149-Unnamed_0

Paper: PMC11518656
